Gene lists read by software from the paper's tables and supplementary files (Rummagene). Names were converted to human gene symbols, whatever the organism studied; row order is not kept.

Genes (9): IFNB1, CXCL10, DYRK4, GAPDH, IRF1, ISG15, TRIM71, IRF3, IL6
Column: 44319_2024_352_MOESM1_ESM.pdf-2-Gene

Paper: PMC11811199
